Paper: PMC3964841
Source: Rummagene, which extracts columns of genes from supplementary tables. Genes are given as human symbols even where the study used another organism, and not in the table's order.

Column: MI2014-545493.nxml--Unnamed_0
Caption: or the other will determine which technique should be used for analyte quantification (see **Table 1**)  Summary of reported preanalytical precautions to be enforced to measure some of the main cytokines. A large amount of the literature is contradictory, most likely due to different analytical discrepancies in the evaluation of the effect of preanalytical conditions. This table aims to provide a review of the literature available; however, there is no thoroughly enough conducted study allowing us to suggest definitive guidance as to the best condition to process samples universally (i.e., allowing for any cytokines to be tested). Furthermore, the inflammatory nature of RA further complicates such issuesIL-1 (alpha and beta)IL-2IL-4IL-5IL-6IL-7IL-8IL-9IL-10IL-12 (p70 & p40)IL-13IL-15IL-16IL-17IL-18TNF-alphaTGF-beta 1sCD40-ligandIFN-gamma
Genes (14): IL6 IL18 IL1B IFNG IL2 IL10 IL13 IL15 IL7 IL4 IL5 IL17A IL9 TNF
